Source: Rummagene, which extracts columns of genes from supplementary tables. Genes are given as human symbols even where the study used another organism, and not in the table's order.

Genes (5): CD274 HLA-C HLA-E HLA-F HLA-G
Column: viruses-13-00300.nxml--Corresponding_Ligand_s

Paper: PMC7918975
